Paper: PMC3438291
Gene lists read by software from the paper's tables and supplementary files (Rummagene). Names were converted to human gene symbols, whatever the organism studied; row order is not kept.

Column: v1.xml-Table_2-Unnamed_2
Genes (6): GLI1 IHH PTCH2 SHH SMO SUFU
